Paper: PMC12453239
Source: Rummagene, which extracts columns of genes from supplementary tables. Genes are given as human symbols even where the study used another organism, and not in the table's order.

Column: pone.0330743.s001.docx-0-Gene
Genes (39): A2M, ADAMTSL4, AFM, AHSG, ALB, AMBP, APOA1, APOA4, C4B, CD5L, CLEC3B, CST7, DCD, DYNC2H1, F12, FABP4, FN1, FRMPD1, GSN, HLA-B, HRG, HRNR, INHBC, ITIH2, KLKB1, KNG1, KRT10, KRT82, LYVE1, PGLYRP2, PI16, PPP1R9B, RNF169, SERPINA4, SERPIND1, SHBG, SLC14A2, TTR, ZNF263
